Paper: PMC3788832
Source: Rummagene, which extracts columns of genes from supplementary tables. Genes are given as human symbols even where the study used another organism, and not in the table's order.

Column: v1.xml-Table_1-Gene
Genes (14): OTX2 TRHR GLI2 FGFR1 LHX4 LEPR HESX1 LHX3 SOX3 FGF8 IGSF1 TSHB POU1F1 PROP1
